Source: Rummagene, which extracts columns of genes from supplementary tables. Genes are given as human symbols even where the study used another organism, and not in the table's order.

Genes (9): TLR1, TLR2, TLR3, TLR4, TLR5, TLR6, TLR7, TLR8, TLR9
Column: v1.xml-Table_1-Unnamed_0

Paper: PMC4843766
